Paper: PMC6085686
Source: Rummagene, which extracts columns of genes from supplementary tables. Genes are given as human symbols even where the study used another organism, and not in the table's order.

Column: 12920_2018_383_MOESM1_ESM.docx-0-ABL1
Caption: and molecular analysis on PBLs or tumor FFPE tissue was performed as previously described [**1**]  Table S1. 48 genes included in the TruSeq Amplicon Cancer Panel (TSACP, Illumina), which includes 212 amplicons covering a total genomic region 35.84 kb. Table S2. 50 genes included in the Ion AmpliSeq Cancer Panel v2 (ASCP, ThermoFisher), which includes 207 amplicons covering a total genomic region of 22 kb. Table S3. Cancer Predisposition Genes included on the TruSeq Amplicon Cancer Panel (TSACP) and Ion AmpliSeq Cancer Panel (IACP). Only selected regions (not full exon sequences) of the following genes were included in the panels, which were designed to detect actionable somatic variants. Table S4. Patient characteristics. (DOCX 37 kb)
Genes (10): ATM CSF1R ERBB4 FGFR3 GNAQ JAK2 KRAS NOTCH1 PIK3CA SRC

Column: 12920_2018_383_MOESM1_ESM.docx-0-AKT1
Genes (9): BRAF CTNNB1 FBXW7 FLT3 HNF1A JAK3 MET NPM1 SMAD4

Column: 12920_2018_383_MOESM1_ESM.docx-0-ALK
Genes (9): CDH1 EGFR FGFR1 GNA11 HRAS KDR NRAS PTPN11 SMARCB1

Column: 12920_2018_383_MOESM1_ESM.docx-0-APC
Genes (9): CDKN2A ERBB2 FGFR2 GNAS IDH1 KIT MPL PDGFRA SMO

Column: 12920_2018_383_MOESM1_ESM.docx-1-ABL1
Genes (10): ATM CSF1R ERBB4 FGFR2 GNAS IDH1 KDR NRAS PTPN11 SMARCB1

Column: 12920_2018_383_MOESM1_ESM.docx-1-AKT1
Genes (10): BRAF CTNNB1 EZH2 FGFR3 GNAQ IDH2 KIT MPL PDGFRA SMO

Column: 12920_2018_383_MOESM1_ESM.docx-1-ALK
Genes (10): CDH1 EGFR FBXW7 FLT3 HNF1A JAK2 KRAS NOTCH1 PIK3CA SRC

Column: 12920_2018_383_MOESM1_ESM.docx-1-APC
Genes (9): CDKN2A ERBB2 FGFR1 GNA11 HRAS JAK3 MET NPM1 SMAD4
